Gene lists read by software from the paper's tables and supplementary files (Rummagene). Names were converted to human gene symbols, whatever the organism studied; row order is not kept.

Genes (26): MCOLN1 MCOLN2 MCOLN3 PKD2 PKD2L1 PKD2L2 TRPA1 TRPC1 TRPC3 TRPC4 TRPC5 TRPC6 TRPC7 TRPM1 TRPM2 TRPM3 TRPM4 TRPM5 TRPM6 TRPM7 TRPM8 TRPV2 TRPV3 TRPV4 TRPV5 TRPV6
Column: 41525_2022_304_MOESM7_ESM.xlsx-Table_S6-Table_S6_Spearman_correlation_coefficient_between_TRP_genes_and_clinical_targets; 41525_2022_304_MOESM6_ESM.xlsx-Table_S5-Unnamed_2
Caption: cell lines (Fig. 8a). In total, we identified 705 significant drug-TRP gene pairs involving 18**6**  Supplementary Table 6

Genes (117): ABL1 AKT1 AKT2 AKT3 ALK AR ARAF ASXL1 ATM ATR AURKA BAP1 BCL2 BRAF BRCA1 BRD2 BRD3 BRD4 CCND1 CCND2 CCND3 CCNE1 CDH1 CDK4 CDK6 CDKN1B CDKN2A CDKN2B CREBBP CRKL CTLA4 CTNNB1 DDR2 DNMT3A EGFR EPHA3 EPHA5 ERBB2 ERBB3 ERBB4 ERG ESR1 ETV1 ETV4 ETV5 ETV6 EWSR1 EZH2 FBXW7 FGFR1 FGFR2 FGFR3 FLT3 GNA11 GNAQ GNAS HRAS IDH1 IDH2 IGF1R JAK2 JAK3 KDR KIT KMT2A KRAS MAP2K1 MAP2K2 MAP2K4 MCL1 MDM2 MDM4 MEN1 MET MITF MLH1 MPL MSH2 MSH6 MTOR MYC NF1 NF2 NFKBIA NOTCH1 NOTCH2 NPM1 NRAS NTRK3 PDCD1 PDGFRA PDGFRB PIK3CA PIK3R1 PTCH1 PTEN RAF1 RARA RB1 RET ROS1 RUNX1 SMAD2 SMAD4 SMARCA4 SMARCB1 SMO STK11 SYK TET2 TMPRSS2 TP53 TSC1 TSC2 VHL WT1 XPO1
Column: 41525_2022_304_MOESM7_ESM.xlsx-Table_S6-Unnamed_1
Caption: cell lines (Fig. 8a). In total, we identified 705 significant drug-TRP gene pairs involving 18**6**  Supplementary Table 6

Genes (27): MCOLN1 MCOLN2 MCOLN3 PKD2 PKD2L1 PKD2L2 TRPA1 TRPC1 TRPC3 TRPC4 TRPC5 TRPC6 TRPC7 TRPM1 TRPM2 TRPM3 TRPM4 TRPM5 TRPM6 TRPM7 TRPM8 TRPV1 TRPV2 TRPV3 TRPV4 TRPV5 TRPV6
Column: 41525_2022_304_MOESM2_ESM.xlsx-Table_S1-Table_S1_The_TRP_genes_collected_in_this_study; 41525_2022_304_MOESM2_ESM.xlsx-Table_S1-Unnamed_1; 41525_2022_304_MOESM3_ESM.xlsx-Table_S2-Table_S2_Enrichment_of_mutations_in_transmembrane_region_for_TRP_genes_across_cancer_types; 41525_2022_304_MOESM9_ESM.xlsx-Table_S8-Unnamed_1; 41525_2022_304_MOESM8_ESM.xlsx-Table_S7-Unnamed_1; and 2 more
Caption: We collected 28 TRP channels genes, which were grouped into six families/sub-families (Fig. **1**)  Supplementary Table 1

Genes (7): TRPA1 TRPC6 TRPC7 TRPM1 TRPV1 TRPV5 TRPV6
Column: 41525_2022_304_MOESM2_ESM.xlsx-Table_S1-Unnamed_3
Caption: We collected 28 TRP channels genes, which were grouped into six families/sub-families (Fig. **1**)  Supplementary Table 1

Genes (8): ALK CDK4 EGFR IGF1R MDM2 TOP1 TUBB1 XIAP
Column: 41525_2022_304_MOESM9_ESM.xlsx-Table_S8-Table_S8_The_Correlation_between_drug-Targets_and_TRP_members
Caption: TRPV2 correlated with known drug targets, such as EGFR, BRD2, AKT1, and ERBB2 (Fig. **8**)  Supplementary Table 8

Genes (11): ALK CDK4 EGFR HDAC9 IGF1R MAP2K7 MDM2 TOP1 TUBB1 XIAP ZHX2
Column: 41525_2022_304_MOESM8_ESM.xlsx-Table_S7-Unnamed_5
Caption: In particular, we identified 12 TRP genes (e.g., TRPC1, TPC3, TRPM**7**)  Supplementary Table 7

Paper: PMC9132893
